Gene lists read by software from the paper's tables and supplementary files (Rummagene). Names were converted to human gene symbols, whatever the organism studied; row order is not kept.

Genes (5): CISD1, IDE, NADK2, PGK1, UCP2
Column: ndt-21-2109.nxml-Table_1-Gene_Symbol

Paper: PMC12442914
